Source: Rummagene, which extracts columns of genes from supplementary tables. Genes are given as human symbols even where the study used another organism, and not in the table's order.

Genes (45): ZNF229, EIF3L, SYT5, ZNF285, TM9SF4, RTL10, SUMO3, GDI1, AR, KCNJ6, NPAS1, LAMP5, PIM2, SRXN1, PRR19, ELL, PTCHD1, HLCS, PABPC1L2B, ZCCHC12, RAB3A, PNCK, PNPLA5, NRSN2, RADX, PWWP3B, SRSF6, GGT7, SIM2, TANGO2, AFG3L2, PI4KA, TMC2, IL11, ZSCAN5B, IQSEC2, ZCCHC3, SYNJ1, PEX26, EIF2S3, PAK3, ARMC6, PLPPR3, MAPK8IP2, AFF2
Column: elife-70779-fig8-data2.xlsx-Raw_enrichment_results-Unnamed_2526
Caption: of the adjusted p-value of each term. See also Figure 8—source data 1 and **Figure 8—source data 2**  Enrichment results of the genes in the consensus module (colored ‘turquoise’)

Genes (46): CEP76, KIF3B, NOP56, PJA1, HLCS, REX1BD, WNK3, SLC25A42, ZSCAN5A, OTUD5, PPP6R1, L3MBTL1, SLC16A8, TUBA8, PABPC1L2A, SLX9, PRPS1, ACOT9, RADX, CCDC188, B3GALT5, UBE2S, SNAP29, SHANK3, PDE4C, TMEM145, ZNF180, TRIB3, PDK3, NRSN2, PGRMC1, SCRT2, GSS, IFNAR1, PNPLA3, TMEM185A, PAK5, BBC3, ZNF229, PDZD4, ARVCF, UBL4A, AZU1, RNF128, TTC3, TRPC5
Column: elife-70779-fig8-data2.xlsx-Raw_enrichment_results-Unnamed_2527
Caption: of the adjusted p-value of each term. See also Figure 8—source data 1 and **Figure 8—source data 2**  Enrichment results of the genes in the consensus module (colored ‘turquoise’)

Genes (45): SAMM50, MEIS3, PLCXD1, DNAJC28, DYRK1A, DNMT3B, SEH1L, MAMLD1, L1CAM, TBC1D8B, GRIPAP1, IGSF5, TOX2, FGD1, STEEP1, MMP24, NALF2, ZNF628, TMEM191B, ADARB1, ANKEF1, SLC7A4, MED16, PTPRA, PDK3, BRSK1, SLC16A2, FAM110A, G6PD, CSNK2A1, HTR2C, BORCS8, TMEM59L, PVR, TANGO2, TMEM184B, TSC22D3, TRIB3, SSBP4, ZNF667, LANCL3, RTN4R, MEGF8, ZNF180, RNF128
Column: elife-70779-fig8-data2.xlsx-Raw_enrichment_results-Unnamed_2528
Caption: of the adjusted p-value of each term. See also Figure 8—source data 1 and **Figure 8—source data 2**  Enrichment results of the genes in the consensus module (colored ‘turquoise’)

Genes (44): CSNK2A1, DNASE1L1, NCAN, IKBKG, KLHL13, CNFN, SNAP25, WDR45, PCP4, KLHL26, TOMM40, KCNJ4, GDAP1L1, DLG3, CCDC106, NECAB3, CCDC188, NKRF, IL11, RLIM, FRMPD3, SLC8A2, SRXN1, MAGED2, UQCC1, PCBP3, PVR, RNMT, DGCR6, ACSL4, XK, TMEM191C, KCNJ6, ZNF74, GNRH2, GART, R3HDM4, CD99L2, RSPO4, TAB3, PARVB, ZFP28, ASMTL, ELL
Column: elife-70779-fig8-data2.xlsx-Raw_enrichment_results-Unnamed_2529
Caption: of the adjusted p-value of each term. See also Figure 8—source data 1 and **Figure 8—source data 2**  Enrichment results of the genes in the consensus module (colored ‘turquoise’)

Genes (45): RTN4R, ZNF470, ISM1, B3GALT5, AVP, PAK3, PRPS1, UBE2L3, PRDM15, ZMYM3, TRO, PHLDB3, DGCR2, JOSD1, NEXMIF, LANCL3, SRXN1, SPAG4, UBE2S, CRTC1, COL6A1, SHISAL1, TMEM74B, ZNF519, SLC5A3, MAGIX, RTL9, CLPTM1, TTPAL, STS, REX1BD, WDR44, SCARF2, KPTN, TOMM40, EPN1, SCRT2, MAP1LC3A, DKC1, SEPTIN6, YJEFN3, KISS1R, ATP6AP1, DYNLT3, GABRQ
Column: elife-70779-fig8-data2.xlsx-Raw_enrichment_results-Unnamed_2530
Caption: of the adjusted p-value of each term. See also Figure 8—source data 1 and **Figure 8—source data 2**  Enrichment results of the genes in the consensus module (colored ‘turquoise’)

Genes (46): CLPTM1, ZDHHC15, SMIM17, KCNE2, GEMIN7, NSDHL, TSC22D3, YPEL1, UPF3B, CILP2, SHROOM2, PAK3, ZNF74, ZSCAN5B, RTL6, MPP1, NAPA, FAM110A, ZNF628, TRPC5, UBOX5, MAGEH1, XK, CLTCL1, SNPH, IGSF5, FTCD, ESCO1, GDI1, POLR2E, ZCCHC12, SLC37A1, ZNF575, TASP1, RBM12, TMEM59L, SYP, SCRT2, TFF3, KLHL22, DNAL4, TSPAN7, SERINC3, GGT7, HOMER3, NHSL2
Column: elife-70779-fig8-data2.xlsx-Raw_enrichment_results-Unnamed_2531
Caption: of the adjusted p-value of each term. See also Figure 8—source data 1 and **Figure 8—source data 2**  Enrichment results of the genes in the consensus module (colored ‘turquoise’)

Genes (46): MMP24OS, RNF113A, PCP4, FASTKD5, ZNF835, ACSL4, HTR2C, HCCS, SLC35D4, ATP6AP2, RSPO4, PKIG, SPATC1L, FKBP1A, PGRMC1, RTL5, SLC37A1, CBARP, ZNF541, PNMA3, FAM110A, SEPTIN5, USP51, CACNA1F, MAGEE2, PHF20, MAPK1, DOP1B, GEMIN7, NDUFAF5, UBL4A, ZNF582, NPTXR, TRPC5, PBX4, SUGP2, KLHL26, XRCC1, WDR4, PPP1R37, DYNLT3, CCDC106, NUP50, SCARF2, PI4KA, BRCC3
Column: elife-70779-fig8-data2.xlsx-Raw_enrichment_results-Unnamed_2532
Caption: of the adjusted p-value of each term. See also Figure 8—source data 1 and **Figure 8—source data 2**  Enrichment results of the genes in the consensus module (colored ‘turquoise’)

Genes (45): PCNT, PNMA6A, IRGQ, MMP24, PRDM15, CBX6, SYTL5, G6PD, PEG3, EFNA2, NKPD1, HTR2C, KLHL13, KCNK15, EPB41L1, SIRPA, UBQLN2, CASK, CHAF1B, EPN1, RMC1, MACROD2, ZSWIM9, PPP1R37, GNB1L, ARMC6, CITED1, RAB39B, PKNOX1, SERPIND1, ZNF14, RHOXF1, PPP1R3F, LZTS3, STEEP1, MAGEE1, SIRAL2, RTL9, MSL3, ZNF667, TMEM74B, CRTC1, PPM1F, RSPO4, KLHL22
Column: elife-70779-fig8-data2.xlsx-Raw_enrichment_results-Unnamed_2533
Caption: of the adjusted p-value of each term. See also Figure 8—source data 1 and **Figure 8—source data 2**  Enrichment results of the genes in the consensus module (colored ‘turquoise’)

Genes (45): FRMPD4, PI4KA, TMEM74B, BLOC1S3, USP27X, U2AF1, ANKRD29, ZNF280B, IKBKG, SLC25A42, GTSE1, WDR44, ZSCAN5B, TFF3, DDRGK1, CBX7, PWWP3A, TMLHE, SIM2, DLGAP4, KRABD4, SLC16A2, SNPH, ATRX, IL17RA, RTL10, KLHL13, NKRF, PDYN, NKPD1, PNMA6F, ZNF93, UQCC1, TSPAN7, ZFP28, TMEM255A, RIMS4, KCNN4, PCSK2, SNAP29, HOMER3, SPIN3, PAK3, TMEM143, ZNF304
Column: elife-70779-fig8-data2.xlsx-Raw_enrichment_results-Unnamed_2534
Caption: of the adjusted p-value of each term. See also Figure 8—source data 1 and **Figure 8—source data 2**  Enrichment results of the genes in the consensus module (colored ‘turquoise’)

Genes (45): STK35, WDR44, DSN1, SPAG4, DCX, SPIN2B, SUGP2, TTC39C, SLC37A1, C1GALT1C1, ZFP92, SYNGR4, SPRY3, BLOC1S3, P2RX6, RLIM, POLR3F, EXOC3L2, ZSCAN5A, RRP1B, SLC9A7, SERPIND1, DNAAF9, PRPS2, RSPH14, PGK1, ARVCF, DKC1, BORCS8, ZNF470, FKBP1A, NUDT10, HLCS, C20orf202, ZNF749, LYPD5, YWHAB, APC2, STEEP1, TMEM121B, ATP6AP2, SYNGR1, ZNF626, SEPTIN6, CERK
Column: elife-70779-fig8-data2.xlsx-Raw_enrichment_results-Unnamed_2535
Caption: of the adjusted p-value of each term. See also Figure 8—source data 1 and **Figure 8—source data 2**  Enrichment results of the genes in the consensus module (colored ‘turquoise’)

Genes (44): MGAT3, TBC1D22A, FAAH2, TMC2, SRC, RBM12, SNPH, GRIN2D, RBBP9, CDK16, NCAN, PLK5, MARK4, ZNF66, NUDT11, ZFY, WDR4, NEXMIF, ARMC6, TRPC5, ATRN, PEX26, ZCCHC12, TANGO2, GNAZ, GRIA3, CABYR, ATP2B3, PDXK, TOMM34, ZNF223, UPF3B, SMIM17, DYRK1A, ZNF772, SNAP29, MPP1, RPS6KA6, SIRPA, CASK, TRAPPC2, ZNF582, NKRF, SLC7A4
Column: elife-70779-fig8-data2.xlsx-Raw_enrichment_results-Unnamed_2536
Caption: of the adjusted p-value of each term. See also Figure 8—source data 1 and **Figure 8—source data 2**  Enrichment results of the genes in the consensus module (colored ‘turquoise’)

Genes (44): GLRA2, ZNF233, TUBA8, ZNF549, RTN4R, SLC25A42, BLCAP, GATD3, MIEF1, ZNF667, AIRE, RNF113A, GSPT2, SEPTIN6, ZDHHC15, TMEM191C, RAB39B, REXO1, PNCK, PRDM15, FKBP1A, ERCC2, ZXDB, APOOL, STK35, P2RX6, HTR2C, KCNS1, BCR, ZNF835, PKNOX1, USP11, TAFA5, KCNJ14, XIAP, SEC23B, HAPLN4, ZNF521, ADISSP, PGRMC1, NOP56, PHF20, ZNF430, KRABD4
Column: elife-70779-fig8-data2.xlsx-Raw_enrichment_results-Unnamed_2537
Caption: of the adjusted p-value of each term. See also Figure 8—source data 1 and **Figure 8—source data 2**  Enrichment results of the genes in the consensus module (colored ‘turquoise’)

Genes (45): UPF3B, ZNF714, TFF3, TRPM2, ZNF74, TMEM191B, PIGT, RHOXF1, MAGED1, SLC7A4, SLC9A7, AP1S2, DCAF12L2, CDC25B, VSTM2L, SIRPA, PEG3, TMC2, ARHGEF9, SLC24A3, TM6SF2, CACNA1I, DDX3Y, DLGAP4, BORCS8, KLF16, ZNF711, ALG12, ZFP28, DRICH1, POLR1G, ZNF285, ZNF41, CYTH2, UBE2L3, TAF4B, ZNF416, PTPRA, MAGEE2, NKRF, IL13RA2, PDZD4, TMLHE, AIRE, U2AF1
Column: elife-70779-fig8-data2.xlsx-Raw_enrichment_results-Unnamed_2538
Caption: of the adjusted p-value of each term. See also Figure 8—source data 1 and **Figure 8—source data 2**  Enrichment results of the genes in the consensus module (colored ‘turquoise’)

Genes (45): KLHL13, SYAP1, SYN1, YJEFN3, ZNF208, LMTK3, YPEL1, ZNF470, RRP1B, CSNK1G2, NCAN, SUMO3, RNF113A, USP11, PANX2, FOSB, TMEM191C, WFDC2, KCTD1, TTI1, ZIK1, ZNF749, ZNF229, NDRG3, AVP, NOP56, MAGED4B, SPRY3, UTY, L1CAM, ADSL, CFAP410, PANK2, DGCR6, AMER1, SCARF2, SEPTIN6, SLC37A1, TMEM255A, MAGEE1, NAA20, SLC2A11, PDYN, SMARCA1, CHM
Column: elife-70779-fig8-data2.xlsx-Raw_enrichment_results-Unnamed_2539
Caption: of the adjusted p-value of each term. See also Figure 8—source data 1 and **Figure 8—source data 2**  Enrichment results of the genes in the consensus module (colored ‘turquoise’)

Genes (45): RBBP7, ELK1, NAP1L3, WDR44, CILP2, DSN1, STK35, C1GALT1C1, DENND6B, ACTR5, ATRX, DNASE1L1, ZFY, SLC25A17, SULT2B1, KLHL22, PTPRA, CFAP61, CDH2, UBE2L3, CABIN1, TRPM2, FAM156A, RNF24, TMSB4Y, PDXK, ZNF530, WDR4, ZC4H2, ZNF180, BTBD2, DGCR2, HAPLN4, SLX9, XPNPEP2, ZNF91, RTN2, ZNF772, RHOXF1, ZNF41, UBOX5, MAPK1, SMIM17, ACOT8, UPF3B
Column: elife-70779-fig8-data2.xlsx-Raw_enrichment_results-Unnamed_2540
Caption: of the adjusted p-value of each term. See also Figure 8—source data 1 and **Figure 8—source data 2**  Enrichment results of the genes in the consensus module (colored ‘turquoise’)

Genes (44): REPS2, PPM1F, PPP1R16B, ST13, ADRA1D, FASTKD5, TMC2, SYN1, ATP6AP1, INSM1, SPHK2, SBF1, AVP, BLCAP, OPA3, SUMO3, ZNF630, TMEM255A, ADORA2A, TSPYL2, GRIA3, ZNF549, AIRE, ZNF835, ZSWIM3, ZNF134, AP3D1, CLTCL1, ZNF675, PVR, PGK1, B4GALT6, PKNOX1, ADARB1, C1GALT1C1, NLGN4Y, UTP14A, PBX4, PI4KA, FAM133A, ZC3H12B, YPEL1, ZCCHC12, TM6SF2
Column: elife-70779-fig8-data2.xlsx-Raw_enrichment_results-Unnamed_2541
Caption: of the adjusted p-value of each term. See also Figure 8—source data 1 and **Figure 8—source data 2**  Enrichment results of the genes in the consensus module (colored ‘turquoise’)

Genes (44): GAREM1, SEPTIN5, LZTS3, ZIK1, JSRP1, ZNF14, UPB1, RPS6KA6, ZNF681, ZNF280B, KDM5D, NKRF, PEG3, SNAP29, DBP, NHS, DIAPH2, XIAP, GDI1, TOMM40, CTSA, YJEFN3, ELK1, NOP56, NAPB, MAPK1, PRNP, IQSEC2, FTSJ1, AR, QPCTL, USP9Y, GRIA3, SLX9, NNAT, MAPK8IP2, U2AF1, ZNF154, SACK1D, PCBP3, SLC25A14, L3MBTL2, CFAP410, C1GALT1C1
Column: elife-70779-fig8-data2.xlsx-Raw_enrichment_results-Unnamed_2542
Caption: of the adjusted p-value of each term. See also Figure 8—source data 1 and **Figure 8—source data 2**  Enrichment results of the genes in the consensus module (colored ‘turquoise’)

Genes (41): NALF2, ZNF726, GRIA3, PCDH19, SLC23A2, ARHGAP36, ZNF93, XIAP, VSTM2L, DDRGK1, ASXL3, SEPTIN6, RSPH14, CILP2, RAI2, COL6A1, WNK3, TOP1, PTPRA, ZNF335, CLPTM1, LINGO3, P2RX6, TRPM2, DMWD, PORCN, GNB1L, ZNF134, RRP1B, SYNDIG1, ZNF304, RANGAP1, CA11, SGSM1, UBL4A, ZNF671, HDX, PPM1F, ADARB1, SHANK3, DCAF12L2
Column: elife-70779-fig8-data2.xlsx-Raw_enrichment_results-Unnamed_2543
Caption: of the adjusted p-value of each term. See also Figure 8—source data 1 and **Figure 8—source data 2**  Enrichment results of the genes in the consensus module (colored ‘turquoise’)

Genes (41): GEMIN7, FTCD, FUT1, ZNF749, STK26, TMPRSS9, ZC3H7B, RTL10, SLC12A5, ZNF682, DCAF12L2, EBP, SMARCA1, ACR, PDXK, ZNF814, NOL4, CDS2, ZNF551, XIAP, UBOX5, MYPOP, TTI1, SUMO3, FGD1, SEZ6L, CSTF2, DNAAF9, SCML2, APMAP, UPF3B, DLG3, ZNF280B, PCBP3, PTPRT, PBX4, SLC7A4, VSTM2B, APOOL, GNAZ, G6PD
Column: elife-70779-fig8-data2.xlsx-Raw_enrichment_results-Unnamed_2544
Caption: of the adjusted p-value of each term. See also Figure 8—source data 1 and **Figure 8—source data 2**  Enrichment results of the genes in the consensus module (colored ‘turquoise’)

Genes (40): GNG7, CDH22, ZNF711, NOVA2, PLCXD1, ZSCAN1, TULP2, TMEM191C, IKBKG, SRSF6, ZNF626, OCRL, CHGB, ENTPD6, ZNF14, SPATC1L, ATRN, GATD3, RNF113A, TBC1D25, SLC32A1, MAGED2, VN1R1, SLX9, PPP1R37, CDKL5, ZNF154, C19orf12, RSPH14, COL6A1, HS6ST2, ASPHD2, FASTKD5, ZMYM3, BCR, ARVCF, MAPRE2, DCAF12L2, TIMM8A, TEF
Column: elife-70779-fig8-data2.xlsx-Raw_enrichment_results-Unnamed_2545
Caption: of the adjusted p-value of each term. See also Figure 8—source data 1 and **Figure 8—source data 2**  Enrichment results of the genes in the consensus module (colored ‘turquoise’)

Genes (41): ADISSP, TANGO2, NONO, WDR13, GPC3, GRIA3, PPP5C, TP53RK, TRMT6, DIRAS1, XPNPEP2, SMARCA1, FTCD, INO80C, GLA, ASMTL, IGFL4, L3MBTL1, PYGB, LZTS3, ZNF66, ACTR5, ZNF772, NAP1L3, VPREB3, ADARB1, UBE2L3, CCNE1, PDHA1, HPS4, AIRE, MAGEH1, ZNF682, GNAZ, CSDC2, ZSCAN18, NKPD1, ZNF671, PCNT, DKC1, DHDH
Column: elife-70779-fig8-data2.xlsx-Raw_enrichment_results-Unnamed_2546
Caption: of the adjusted p-value of each term. See also Figure 8—source data 1 and **Figure 8—source data 2**  Enrichment results of the genes in the consensus module (colored ‘turquoise’)

Genes (41): CDC25B, OCRL, MN1, SH3KBP1, SULF2, USP51, BLOC1S3, ZNF814, PCBP3, TSHZ3, ZNF626, LHB, ZNF430, FAM133A, BMP2, ZNF544, TOX2, GINS1, DESI1, CCDC188, PNMA8C, RTL5, ARMCX1, UTP14A, XIAP, PPP1R16B, THOP1, BCR, ZNF549, HPRT1, TMEM121B, DDRGK1, CFAP410, PCSK1N, SPATC1L, SLC2A11, PPP5C, ASMT, SLC39A6, MPP1, YPEL1
Column: elife-70779-fig8-data2.xlsx-Raw_enrichment_results-Unnamed_2547
Caption: of the adjusted p-value of each term. See also Figure 8—source data 1 and **Figure 8—source data 2**  Enrichment results of the genes in the consensus module (colored ‘turquoise’)

Genes (41): MEI1, KCNB1, UBQLN2, ARHGAP36, TRPM2, ZNF714, SACK1D, PEX26, PITPNB, MAP7D2, DNAAF9, SMARCA1, ERVK3-1, ARSF, DRICH1, EXOC3L2, ANKRD27, PNMA8A, GDAP1L1, LIN7B, UTP14A, BRCC3, RTN4R, PCNT, COL6A1, PABIR2, TMX4, ARMCX3, NANP, ZSCAN1, AP5S1, PNMA8C, CABIN1, MOCOS, CITED1, ZNF66, ZNF416, DIAPH2, MAPK1, SLC35A2, ZNF554
Column: elife-70779-fig8-data2.xlsx-Raw_enrichment_results-Unnamed_2548
Caption: of the adjusted p-value of each term. See also Figure 8—source data 1 and **Figure 8—source data 2**  Enrichment results of the genes in the consensus module (colored ‘turquoise’)

Genes (41): SREBF2, TDRD12, ZNF556, NLGN4X, FITM2, ZNF74, SUMO3, ARHGAP36, PLCB1, SPIN2B, EIF1AX, ZNF430, ARMCX2, MOSPD1, XBP1, ZSCAN22, FTCD, ZNF493, PIM2, PTGIS, C19orf73, TUBA8, ADORA2A, PCDH19, STK26, VPREB3, ATRN, TPX2, MARK4, ZIK1, PNMA8B, ZSCAN18, FHOD3, IL17RA, PABPC1L2B, PPM1F, PANK2, OCRL, RAB39B, TOP1, PNMA8A
Column: elife-70779-fig8-data2.xlsx-Raw_enrichment_results-Unnamed_2549
Caption: of the adjusted p-value of each term. See also Figure 8—source data 1 and **Figure 8—source data 2**  Enrichment results of the genes in the consensus module (colored ‘turquoise’)

Genes (40): PNMA8B, SLC2A11, PABPC1L2A, RTL8B, ZNF530, UPB1, STS, TMEM121B, PPFIA3, PTPRT, SLX9, CELF4, ZNF714, ADISSP, ZNF57, TMEM191B, ZNF329, TMLHE, CSTF2, B4GALT5, SLC25A14, ZNF208, STK26, XKR7, RNF24, SPATC1L, ZXDB, ERCC2, TNFRSF13C, ZNF280B, RASL10A, FAAP24, TTPAL, SCARF2, CNKSR2, HS6ST2, OTUD5, LAMP5, CALM3, ZNF584
Column: elife-70779-fig8-data2.xlsx-Raw_enrichment_results-Unnamed_2550
Caption: of the adjusted p-value of each term. See also Figure 8—source data 1 and **Figure 8—source data 2**  Enrichment results of the genes in the consensus module (colored ‘turquoise’)

Genes (42): SPATA2, TRMT2B, RSPH14, ARHGEF9, ADRA1D, RTL8C, ZNF134, CALM3, RIT2, ZNF493, SHROOM2, ZNF544, ADARB1, ZNF132, SGSM1, SERINC3, ZNF91, GPC3, SMIM45, TFE3, FOSB, PAK5, SCAF1, PEX26, CABIN1, TM9SF4, KLHL22, HS6ST2, SRSF6, STK26, KCND1, CDC25B, DGCR6, ZNF77, NAP1L2, KLHL34, TMSB15A, AP1B1, PCNT, GPATCH1, DACT3, SPRY3
Column: elife-70779-fig8-data2.xlsx-Raw_enrichment_results-Unnamed_2551
Caption: of the adjusted p-value of each term. See also Figure 8—source data 1 and **Figure 8—source data 2**  Enrichment results of the genes in the consensus module (colored ‘turquoise’)

Genes (42): TLE6, NEFH, ZNF324B, PI4KA, WDR45, TOX2, TIMM8A, DGCR2, PRMT1, MBTPS2, SEPTIN3, ZFY, GPRASP3, WDR88, UPB1, DACT3, HPRT1, ERVK3-1, IL17RA, GRK3, ANKEF1, SYT4, CHIC1, AP5S1, HS6ST2, GNAZ, SMIM10L2B, ZNF551, PRNP, AMER1, ZNF208, KIF3B, PCBP3, BCAS4, STRN4, TUBA8, RTN2, ZNF675, GRIPAP1, GPC3, CLCN4, PKIG
Column: elife-70779-fig8-data2.xlsx-Raw_enrichment_results-Unnamed_2552
Caption: of the adjusted p-value of each term. See also Figure 8—source data 1 and **Figure 8—source data 2**  Enrichment results of the genes in the consensus module (colored ‘turquoise’)

Genes (41): SGSM1, SNAP29, ZSCAN22, SETBP1, GLA, PABIR2, CPT1C, CLTCL1, COL6A1, SLC23A2, MAGIX, RIMS4, TFE3, PTCHD1, LRP3, TMEM191B, BEX1, RLIM, ZC4H2, STRN4, ZNF681, TCF20, THOC5, HCCS, PEX26, OPA3, ADNP, GDAP1L1, FKRP, C20orf203, ZNF324, PANK2, HPRT1, BCR, GPC3, ZNF154, SEZ6L, SMIM10L2A, ZNF91, SNAP25, TLE5
Column: elife-70779-fig8-data2.xlsx-Raw_enrichment_results-Unnamed_2553
Caption: of the adjusted p-value of each term. See also Figure 8—source data 1 and **Figure 8—source data 2**  Enrichment results of the genes in the consensus module (colored ‘turquoise’)

Genes (42): SEPTIN5, ZNF675, FITM2, ARMCX1, RTL8B, RNF24, VPREB3, CCDC120, GNA11, GRK3, GPI, MSL3, NIPSNAP1, SYP, TUBA8, DNMT3B, ZNF671, FKRP, P2RX6, ACOT9, TCEAL1, ASPHD2, NEXMIF, CDS2, PABIR2, ARK2N, FTCD, YWHAB, RRP7A, ZBTB45, ISM1, SLC9A6, MOCS3, ARHGAP35, AP2A1, DGCR6, QPCTL, DDX3Y, ZC3H12B, ZNF726, ZNF584, HPRT1
Column: elife-70779-fig8-data2.xlsx-Raw_enrichment_results-Unnamed_2554
Caption: of the adjusted p-value of each term. See also Figure 8—source data 1 and **Figure 8—source data 2**  Enrichment results of the genes in the consensus module (colored ‘turquoise’)

Genes (42): GNB1L, ARMCX3, PACSIN2, FRMPD4, ARK2C, FHL1, NPAS1, PABIR2, ZCCHC3, EIF2S3, TTPAL, HPS4, DMWD, SPATC1L, ATF5, TOMM34, DGCR2, PPP1R3F, SMIM10L2B, ZDHHC15, SLC2A11, KCNG1, SEZ6L, DGCR6, RAB9B, ZNF814, CHGB, PDCD2L, RTL8B, ADRA1D, NECAB3, WDR45, TASP1, ARHGAP35, RTL8C, AR, NF2, SLC7A4, ZNF681, ZNF132, VSTM2B, CELF5
Column: elife-70779-fig8-data2.xlsx-Raw_enrichment_results-Unnamed_2555
Caption: of the adjusted p-value of each term. See also Figure 8—source data 1 and **Figure 8—source data 2**  Enrichment results of the genes in the consensus module (colored ‘turquoise’)

Genes (42): TMEM191C, RTL8C, PDK3, MN1, ZNF181, SMIM10L2B, ZNF473, PKIG, CABIN1, ZSCAN1, ARMCX2, MAGEE2, ZNF726, NPAS1, RTL8B, KCNS1, FGF13, PCNT, PRPS2, MAP1LC3A, ATP9A, FZR1, NRSN2, CLTCL1, PRNP, ASPHD2, RTL10, CABP7, SMIM10L2A, C19orf12, USP27X, DGCR2, MYPOP, ST8SIA5, MAGIX, ZCCHC18, PJA1, TRMT6, TTLL1, NDUFAF5, BBC3, ZNF324B
Column: elife-70779-fig8-data2.xlsx-Raw_enrichment_results-Unnamed_2556
Caption: of the adjusted p-value of each term. See also Figure 8—source data 1 and **Figure 8—source data 2**  Enrichment results of the genes in the consensus module (colored ‘turquoise’)

Genes (42): MCAT, MACROD2, TRAPPC2, CLCN5, KCNK15, SYP, UBE2L3, ZNF30, NOVA2, SEPTIN5, MEIS3, MAGEE1, SYS1, ZNF324, UPB1, GGT7, IL17RA, ARVCF, LANCL3, TRIB3, VSTM2B, SLC9A6, LRRN4, ZSCAN18, PITPNB, SLC23A2, SMIM10L2B, MFSD12, HPS4, ZFP64, CCNE1, PWWP3B, KCNC3, MAGEC3, BMP2, HDHD2, NALF2, BBC3, CLTCL1, CCDC157, BEX5, RTL8C
Column: elife-70779-fig8-data2.xlsx-Raw_enrichment_results-Unnamed_2557
Caption: of the adjusted p-value of each term. See also Figure 8—source data 1 and **Figure 8—source data 2**  Enrichment results of the genes in the consensus module (colored ‘turquoise’)

Genes (42): BMP2, MEIS3, PIP5K1C, RNF215, AP1S2, CSNK2A1, TANGO2, CYP24A1, DLG3, RIMS4, SGSM1, TSHZ3, ZNF329, C19orf12, GARIN5A, CACNA1F, FGF13, FLRT3, NUDT10, XK, CTIF, TMSB15A, ZBTB45, RADX, FXYD7, TMX4, SEPTIN5, SLITRK4, ATRX, GSS, PIGT, YPEL1, GNB1L, SLC8A2, TMEM121B, CDS2, TTLL12, SMIM10L2B, SMIM10L2A, XBP1, IGFL4, MN1
Column: elife-70779-fig8-data2.xlsx-Raw_enrichment_results-Unnamed_2558
Caption: of the adjusted p-value of each term. See also Figure 8—source data 1 and **Figure 8—source data 2**  Enrichment results of the genes in the consensus module (colored ‘turquoise’)

Genes (42): SEC14L4, MAPK1, RNF128, AFF2, PLCB1, PGK1, CCDC188, GNB1L, CCNE1, PEX26, ASPDH, MCF2, SRXN1, DYNLT3, NUDT11, SLC8A2, PPP1R3F, DOK5, DYM, PPP5C, GRK3, MPPED1, ARMCX5, YWHAB, ZMYM3, DMKN, ZNF544, WFDC2, SMIM10L2A, ANKRD27, PITPNB, TMX4, CHGB, ZCCHC3, SYAP1, PCSK2, SLC9A6, MMP24OS, KREMEN1, TJP3, RTL10, KPTN
Column: elife-70779-fig8-data2.xlsx-Raw_enrichment_results-Unnamed_2559
Caption: of the adjusted p-value of each term. See also Figure 8—source data 1 and **Figure 8—source data 2**  Enrichment results of the genes in the consensus module (colored ‘turquoise’)

Genes (43): GPRASP1, TUBA8, LDOC1, CBLN4, ACOT8, NONO, SLC9A6, RTN4R, TOMM34, PLCB4, UPK1A, TRMT6, MAGEC3, XBP1, IDS, GSPT2, TSHZ3, TDRD12, LIPG, RBBP7, SCRT2, SULT4A1, RPS6KA6, TSPAN7, MMP24, ARVCF, PRPS1, BFSP1, NRSN2, PNMA8C, FGF13, MATK, RTL10, RASL10A, PLCB1, SEZ6L, KPTN, NAPA, PPM1F, USP27X, LRRC4B, SEC14L6, ERVK3-1
Column: elife-70779-fig8-data2.xlsx-Raw_enrichment_results-Unnamed_2560
Caption: of the adjusted p-value of each term. See also Figure 8—source data 1 and **Figure 8—source data 2**  Enrichment results of the genes in the consensus module (colored ‘turquoise’)

Genes (42): LRRN4, LDOC1, ZNF74, MAGEC3, GPRASP2, PNMA8A, REPS2, NAPA, KLK5, MYO5B, CASK, ZNF280B, NHSL2, AP1B1, MAGED1, ZFR2, LAMP5, TMEM191B, PROSER3, CLCN5, ARVCF, ANKRD27, AURKA, KREMEN1, ASPHD2, FAAP24, PNPLA5, ZSCAN22, SLC35E4, ZNF541, APOOL, SYS1, POLR3F, TANGO2, TRIB3, FGF13, FAM110A, UQCC1, ACSL4, ZSWIM3, SLITRK4, TMEM185A
Column: elife-70779-fig8-data2.xlsx-Raw_enrichment_results-Unnamed_2561
Caption: of the adjusted p-value of each term. See also Figure 8—source data 1 and **Figure 8—source data 2**  Enrichment results of the genes in the consensus module (colored ‘turquoise’)

Genes (41): ZNF711, HSFX1, BMP2, CSTF1, PNMA8B, NPHS1, RSPH14, RTL5, NHS, PNPLA3, PAK3, ZNF335, CSNK2A1, KRABD4, GPATCH1, MAGED4B, NUDT10, PIGT, KLK7, ATCAY, TANGO2, SCARF2, DGCR6, SLITRK4, PAK5, MBD1, OSBP2, HPS4, ZNF584, AFF2, TDRD12, CCDC188, RSPO4, RASL10A, ZSWIM9, GPRASP3, SPAG4, NEFH, LDOC1, RBBP9, ZNF541
Column: elife-70779-fig8-data2.xlsx-Raw_enrichment_results-Unnamed_2562
Caption: of the adjusted p-value of each term. See also Figure 8—source data 1 and **Figure 8—source data 2**  Enrichment results of the genes in the consensus module (colored ‘turquoise’)

Genes (41): AFF2, TMEM143, TCEAL1, CITED1, SLC9A7, KIRREL2, ZSWIM9, KLK10, SLITRK4, KLHL22, ZNF132, TMEM185A, TMX4, SEC23B, IDS, RBM12, RAI2, GNAZ, AP1B1, FAAP24, SKA1, WDR88, SLC12A5, NMRK2, TMEM74B, THOC5, MN1, NUDT11, SAMM50, WFDC2, SRXN1, TRPC5, DRG1, MAMLD1, DGCR2, CHM, RTN4R, FAM209B, ANKEF1, CALM3, FAM156A
Column: elife-70779-fig8-data2.xlsx-Raw_enrichment_results-Unnamed_2563
Caption: of the adjusted p-value of each term. See also Figure 8—source data 1 and **Figure 8—source data 2**  Enrichment results of the genes in the consensus module (colored ‘turquoise’)

Genes (40): NAP1L3, GSPT2, RAE1, ZNF324B, CDK16, RAB9B, CDH22, NIPSNAP1, DCC, PITPNB, SNAP25, TMEM185A, ZNF74, SLC24A3, LRP3, ALKBH6, CLTCL1, PRRG3, EEF2, BCR, SCRT2, IDS, HTR2C, TMEM143, DACT3, PABPC1L2B, GPR173, EIF4ENIF1, SCML2, GPATCH1, MAMLD1, SNPH, IGLON5, ACOT8, PARVB, PI4KA, PHF20, NEFH, SYNGR4, PLCB1
Column: elife-70779-fig8-data2.xlsx-Raw_enrichment_results-Unnamed_2564
Caption: of the adjusted p-value of each term. See also Figure 8—source data 1 and **Figure 8—source data 2**  Enrichment results of the genes in the consensus module (colored ‘turquoise’)

Genes (41): ZNF324, LAMP5, CDKL5, EPB41L1, FAM133A, SYNGR4, VSIG10L, CD99L2, ZBTB7A, PMEPA1, IL13RA2, TMEM185A, ZCCHC18, CLIP3, PISD, GABRQ, TP53RK, PRRG3, PABPC1L2A, FKBP1A, XBP1, MAGED4B, ZSWIM3, SHISAL1, SERPIND1, DRICH1, TSPYL2, CFAP61, FAM110A, NF2, ISM1, SCARF2, SEPTIN5, MBD2, USP11, GPI, HSFX1, WDR88, STRN4, THOC5, GRIN2D
Column: elife-70779-fig8-data2.xlsx-Raw_enrichment_results-Unnamed_2565
Caption: of the adjusted p-value of each term. See also Figure 8—source data 1 and **Figure 8—source data 2**  Enrichment results of the genes in the consensus module (colored ‘turquoise’)

Genes (41): NIPSNAP1, NSDHL, TASP1, SIRPA, SULF2, GABRA3, DLGAP4, RAB27B, RAB22A, CTSA, CABP7, PDHA1, PDCD2L, PCDH19, KLHL13, HAS1, INSM1, NAP1L2, KREMEN1, ZBTB45, DEPDC5, PAK5, ZNF41, LRP3, IQSEC2, KLHL22, SNAP29, RSPO4, GNB1L, HSFX1, FAM156A, PRRG3, GRIN2D, VPREB3, RTL6, CREB3L3, KCNJ14, PWWP3B, GABRQ, ZNF529, FKRP
Column: elife-70779-fig8-data2.xlsx-Raw_enrichment_results-Unnamed_2566
Caption: of the adjusted p-value of each term. See also Figure 8—source data 1 and **Figure 8—source data 2**  Enrichment results of the genes in the consensus module (colored ‘turquoise’)

Genes (41): RASL10A, RTL10, ARHGAP35, MACROD2, GABRQ, GPR173, VAPB, NSDHL, KCNB1, RADX, SH3KBP1, NAPB, ZNF649, ANKEF1, CYTH2, PNMA3, KCNJ14, NUP50, CSTF2, ANKRD24, NF2, WDR7, WNK3, NDRG3, TMEM74B, P2RX6, GPI, YWHAH, ZNF382, PDYN, SYN1, SLC2A11, NDUFAF5, PI4KA, ZCCHC3, CD99L2, CCDC157, ZNF181, WDR44, ZNF335, SLC16A2
Column: elife-70779-fig8-data2.xlsx-Raw_enrichment_results-Unnamed_2567
Caption: of the adjusted p-value of each term. See also Figure 8—source data 1 and **Figure 8—source data 2**  Enrichment results of the genes in the consensus module (colored ‘turquoise’)

Genes (41): SNPH, GNAS, TSPYL2, ZNF567, SNAP25, NRSN2, CABP7, SLC7A4, CYTH2, ZCCHC12, PDCD2L, AP1B1, SLC12A5, RNF128, SHD, PNMA3, SIRAL2, ELK1, TRMT2B, NPAS1, RFPL2, PCSK2, RNF215, CABIN1, PTGIS, RLIM, ZNF615, FGD1, DSN1, LMTK3, STK35, ST8SIA3, GABRQ, ARVCF, MACROD2, SERPIND1, FXYD7, MAP7D2, SYNDIG1, NSDHL, PNMA6A
Column: elife-70779-fig8-data2.xlsx-Raw_enrichment_results-Unnamed_2568
Caption: of the adjusted p-value of each term. See also Figure 8—source data 1 and **Figure 8—source data 2**  Enrichment results of the genes in the consensus module (colored ‘turquoise’)

Genes (40): SYN3, LMTK3, MAGED2, GTSE1, SRC, BTBD3, TRIB3, FKBP1A, TBC1D8B, TMEM35A, PNMA3, CDH22, APMAP, FGD1, PNMA6A, SULT2B1, NEDD4L, EDN3, FSD1, ZNF181, PCSK2, PGRMC1, SEC14L4, ADORA2A, DMKN, NEXMIF, FTSJ1, SNAP29, PPP2R1A, TMC2, BBC3, BFSP1, B4GALT5, TMEM191C, EIF1AX, PNMA6F, TANGO2, NEFH, CCDC157, ZNF829
Column: elife-70779-fig8-data2.xlsx-Raw_enrichment_results-Unnamed_2569
Caption: of the adjusted p-value of each term. See also Figure 8—source data 1 and **Figure 8—source data 2**  Enrichment results of the genes in the consensus module (colored ‘turquoise’)

Genes (41): ZNF30, CNKSR2, PORCN, ISM1, PNMA6F, LSM14B, CERK, SEPTIN6, MAGED2, ZNF585A, ENTPD6, UBE2L3, MPND, DRP2, PNMA6A, TRO, SIRPA, SULT2B1, CCDC188, UPK1A, SPHK2, LARGE1, ZNF528, P2RX6, THOC5, SLC35E4, ATP2B3, ZDHHC15, UPB1, BFSP1, PRPS1, TP53RK, RNF215, NOP56, MEIS3, ZFP92, POLR3F, BLCAP, SPATA2, CSNK2A1, GRP
Column: elife-70779-fig8-data2.xlsx-Raw_enrichment_results-Unnamed_2570
Caption: of the adjusted p-value of each term. See also Figure 8—source data 1 and **Figure 8—source data 2**  Enrichment results of the genes in the consensus module (colored ‘turquoise’)

Genes (39): PNMA6F, GLA, KLHL34, NIPSNAP1, UPF3B, EBP, PYGB, SLC7A4, SPHK2, TASP1, FXYD7, RTN4R, SS18L1, PROSER3, TAFA5, TOM1, TSC22D3, PDZD4, UBXN6, RBBP9, ZNF875, BCAS4, ZNF534, SRXN1, POLR3F, PTPRA, YPEL1, MAGEE2, SGSM1, PDYN, SULF2, DBP, ATP2B3, SLC8A2, SEC14L4, OSBP2, NNAT, MC4R, MAGEH1
Column: elife-70779-fig8-data2.xlsx-Raw_enrichment_results-Unnamed_2571
Caption: of the adjusted p-value of each term. See also Figure 8—source data 1 and **Figure 8—source data 2**  Enrichment results of the genes in the consensus module (colored ‘turquoise’)

Genes (42): HRH3, MAGEE1, ZFP92, L1CAM, RBBP9, ADNP, SEMA6B, STK35, TMEM191C, NF2, GINS1, DBP, PDZD4, ALG12, RNF152, RNF113A, SCRT2, ARMCX3, ACSL4, SEC23B, SEC14L6, KPTN, UBE2L3, GRK3, NDUFAF5, VSTM2L, KCNB1, PNCK, ZNF74, MAPK1, ZNF569, DRG1, SMPX, CA11, ZNF28, TBC1D25, UBQLN2, NPHS1, USP51, RASD2, DMKN, AVP
Column: elife-70779-fig8-data2.xlsx-Raw_enrichment_results-Unnamed_2572
Caption: of the adjusted p-value of each term. See also Figure 8—source data 1 and **Figure 8—source data 2**  Enrichment results of the genes in the consensus module (colored ‘turquoise’)

Genes (42): PAK3, TIPE1, WDR13, FUT1, SLC24A3, CA11, MACROD2, SPIN3, SEC23B, FAM110A, MAPK1, ZNF468, CABP7, FOXRED2, ATP6AP1, NANP, TMC2, TTI1, MOCS3, RELCH, CABLES2, LZTS3, UBE2L3, PTGIS, TMEM255A, MOV10L1, PDZD4, SLC35E4, NAPA, SEZ6L, UBQLN2, ATP2B3, MBTPS2, UPK1A, EIF4ENIF1, L1CAM, ATRX, SCARF2, KIRREL2, ZNF570, PPM1F, ARMCX2
Column: elife-70779-fig8-data2.xlsx-Raw_enrichment_results-Unnamed_2573
Caption: of the adjusted p-value of each term. See also Figure 8—source data 1 and **Figure 8—source data 2**  Enrichment results of the genes in the consensus module (colored ‘turquoise’)

Genes (41): PANX2, RSPO4, GID8, ZNF793, PGK1, NOP56, ZNF845, TRPC5, PROSER3, PCSK1N, SPIN2B, FUT1, ZNF280B, YPEL1, TNFRSF11A, ZSWIM9, UBL4A, SLC32A1, PISD, DNASE1L1, PPM1F, XKR7, NAA20, OSBP2, SPIN3, PNCK, SLC24A3, KCNG1, KLHL22, TULP2, L1CAM, DDRGK1, LRFN3, CACNG2, C1GALT1C1, B4GALT5, PCSK2, PTCHD1, CCDC157, ASPHD2, PTPRS
Column: elife-70779-fig8-data2.xlsx-Raw_enrichment_results-Unnamed_2574
Caption: of the adjusted p-value of each term. See also Figure 8—source data 1 and **Figure 8—source data 2**  Enrichment results of the genes in the consensus module (colored ‘turquoise’)

Paper: PMC9005191 (part 153 of 167)
